Source: Rummagene, which extracts columns of genes from supplementary tables. Genes are given as human symbols even where the study used another organism, and not in the table's order.

Genes (1724): SEC24D, OFD1, PPP1R15A, SNAPIN, TRADD, SNRNP200, ST6GALNAC4, FLCN, RPS15, APOBEC3C, UBE2D1, IL4R, PGAM1, PRADC1, NCOA4, S1PR2, BCL2, MOB1A, NCOR2, HINT3, DHRS13, NOA1, WDTC1, SLC45A3, MALSU1, PPP2R5B, SPRED2, KDM5A, FREY1, MTMR6, GZMK, PCMTD1, FNTA, USP12, SLC49A4, PTPRC, ACTR3C, XRN2, C1GALT1C1, TOB2, YPEL2, WASF2, RAB11B, DLGAP3, SERGEF, SPC25, UQCRFS1, GORASP2, SNX1, TARBP1, ENKD1, SNIP1, WDFY2, PAN3, MAPK7, RNF169, ANXA5, SHOC2, CRLF3, CHCHD2, HSPA9, NDUFA9, OBI1, RNASEH1, C19orf25, SFRP2, SOD1, STRADB, ARL6IP6, EME2, PLIN5, BAG4, XPO1, SAMM50, CHPT1, UBQLN2, LTV1, RILP, ZFP91, SYS1, PTCD3, SOCS4, ZNF8, ZFPL1, RAF1, ITM2C, ZFAND4, B2M, ERMP1, RNF10, PLIN2, PITPNB, NPM3, ZNF266, NEDD9, CCDC93, CYSLTR1, TRMT1L, EXOC1, GATA1, MC1R, FUCA1, KLF8, ENO2, KIF14, NSMF, LSG1, ARF4, ARHGDIB, BCL2A1, GZF1, SMIM15, LDB1, WDR11, C21orf91, SLC25A30, PLK3, EPPK1, MAX, PIDD1, PEX19, PSMB7, CHRNA2, SMIM1, C2CD2L, SIGLEC1, FZD5, COA7, GTF2F1, HDAC3, KDM7A, NFKBIB, FZD7, LRP3, CLIP4, CLDN9, UBE3A, TXNIP, BEST1, RNF7, SPTBN5, APBA1, TAS2R4, AP4E1, AGAP3, MAP2K6, COX14, ZNF408, KRCC1, AFF4, GPKOW, MEX3C, ARFGEF2, TMEM63B, APOBEC3G, MYH9, SRGAP3, TAPT1, LPAR3, RBM18, YWHAG, ABCA5, GSTK1, FGL2, TIMELESS, PPP1R3B, ITGA4, PSMD7, ATG2A, MRPL38, PEBP1, BCL11A, PARP14, IL1R2, GRPEL2, UFSP1, YDJC, CAPN2, DUSP28, CAT, USF2, GPR65, ANO9, GDPGP1, PPP3CA, FADD, GNA11, SENP1, SLC5A5, C5, CIRSR, SACK1F, CD48, H2BC17, THEM5, RTCB, JAG1, SDSL, ZNF436, MCM6, ACO1, TNIP1, GTF2B, PGLYRP1, CERS2, CMKLR1, YIF1B, STK10, VEGFC, H2BC15, SLC25A6, BYSL, NACC1, DPYD, CNTNAP1, ZC3H3, COIL, FOXO1, CD82, NINJ2, PCGF3, AK3, PNISR, TMEM60, TTC4, CYP4F3, PLXNA1, TRMT112, C5orf15, COX10, PACSIN2, MRPS30, DDX18, H2AC4, BRICD5, RPS27, AAK1, DNAJC30, ACOT7, TIFA, RFNG, COG4, RAB3GAP1, IGSF6, TUBA1A, LIX1L, CORO6, CHTF8, MYD88, MBD4, H4C9, KHNYN, RPL35A, ARPC2, OPN3, ACTA2, ARHGEF11, CYP2U1, MYOF, PLAAT1, FFAR2, ZNF718, IMPG2, TRDMT1, ACOT11, GOLPH3, C11orf68, MTCL2, SLC48A1, SETD5, RSAD2, DR1, ISG20L2, ZBTB20, SNX2, ANTXR2, ANKRD36, ANP32A, ZC3H15, TMEM131, NIBAN1, ZDHHC2, SREBF1, PYCARD, TIGD5, CLIC2, IDUA, SH3PXD2B, CMTR1, SLIT1, MTMR2, TAF7, SLC20A2, EGLN2, SLC25A12, KLHL21, DOCK2, IPMK, EML2, TP53BP2, PRDX1, ZFYVE27, PLXNA2, GPR180, EPHA1, TIGD6, PKIG, ZNF230, ZNF747, POLE4, UCP2, PRP4K, TAOK2, KLF12, CXCL16, FAM199X, ZNF852, H3C11, WDR62, ZNF622, HAPSTR1, DEPDC1B, PDGFB, SLX4IP, FBLN5, VPS8, LYZ, PRRG2, GPR25, GLUD1, ANKRD40, NRDE2, TMEM86A, TMEM134, DTHD1, SSBP4, GALNT5, PRRC1, FAU, ZFP82, RASSF2, ATAD2, HELZ2, SGPL1, GUF1, PIP4K2B, CHKA, SLC33A1, COX7C, TFAP4, MED31, ZNF891, ZNF813, CYTH2, DMWD, PPP2R2D, ITGA2B, LYSMD1, H2AC25, PUM2, CHTOP, PTMS, TDRD7, KDM3B, CCDC50, TMEM238, NDUFS4, PARVG, SNX19, CCDC86, SLC25A15, ZNF579, DLG5, SLC22A23, VAMP3, ABCD2, NBN, RBX1, LILRA6, RRAGA, TNFSF10, UBLCP1, PEF1, ZNF770, TRAP1, VPS13D, TAGLN2, AKNA, CBLL1, ARRB1, H2BC13, PHKA2, CAPZB, OPLAH, SMOX, NANP, COX11, INPP5A, NEDD8, RNF185, PSMC5, JMJD4, H3C3, TCP11L2, TECPR2, PNRC1, OPRL1, TMEM150B, FAM110A, RNGTT, CA2, EPC2, SYF2, CNN2, MCU, RRP1, S100A11, EGLN3, MEGF6, CDK5R1, EDF1, SLC43A1, SLU7, TCAP, RAB2B, S100A4, CAPN10, EIF4G2, STX1B, VILL, CPSF2, SLC22A4, HGD, ATP6V1G1, ARLN, XK, DUSP18, DOCK8, IL6R, CDC5L, BTG2, TMED4, PNO1, ACADVL, ZBTB6, DPY19L3, MRPS12, CLOCK, RAB39B, TMEM91, GSPT2, MLKL, FBXO30, PPP2R1B, HID1, GSTP1, RPL39, IFIT5, ZNF480, APOLD1, ARRDC2, IER3, TPMT, TFAM, ARHGAP31, MPP1, H3C8, ZDHHC8, LGALS1, HLA-B, ZNF48, BAG1, LDHB, EFHD2, SEMA4D, DPP7, ZCCHC3, MAP7D3, SVIL, ZKSCAN4, GTF2A1, TM9SF3, CCDC107, ZNF486, ARHGAP27, JUND, IFT54, THAP3, RABL3, PML, SH3BP5, ITGA2, TMED10, HSD3B7, SNRPD3, FZD2, H2AC14, MIMS2, REC8, ZC3H4, SERINC1, OSER1, GPR146, DHRS11, PLEKHG2, NUP133, CD177, MANSC1, MTF2, TRIM22, MRGBP, UROS, SRP9, GMPPA, PRR13, RSRC2, NOM1, CA8, FBRSL1, BDP1, NOTCH1, CLCN4, TBC1D13, C8orf82, NTNG2, ARL14EP, INSIG2, HLA-DOA, LRRK2, TRIM38, KAZN, RAB6B, ASF1B, RBM22, GALNT10, PRAF2, MAPKAPK3, SMDT1, MPRIP, MLYCD, YWHAE, ADCK5, UCK1, AUP1, TNKS2, MAPK14, APRT, H2BC3, TMEM129, PIP4K2A, PODXL2, TSNAX, TIPE2, ATOSB, CDC73, SPN, APBB1IP, TONSL, CCAR2, RPL10A, LEO1, A1BG, PSPN, CNR2, IK, FLT3LG, DHX34, ITSN1, ZNF530, ARID1A, NUDT4, ALKBH7, ZDHHC18, SHISA4, FOXK1, ASAH1, KRT1, CDK5RAP1, TRAPPC11, ARHGEF5, URB1, DTD1, KLF1, RPS5, C11orf71, MICAL1, KLLN, MARS2, NSUN2, PCYT2, ABCG1, CLPX, RARA, PCIF1, IBA57, NPEPL1, PRKAR2A, NOB1, OSTC, SDC4, MOB4, COPS5, MPHOSPH8, IFT57, BTBD1, ATF1, SRP14, TRHDE, CEP85, GGNBP2, SLC6A9, HIF1AN, NUDT3, VPS9D1, SLC5A3, CD3D, JMJD1C, SLC9D1, TGS1, IQGAP2, TNRC18, NKTR, SLC25A34, MYO1G, MAP3K1, VPS35, NMUR1, CD47, PDE7B, TGM3, FOXD2, FHOD1, VAMP8, TAP2, TOMM20, SCIMP, DYNC2I2, TXNL4A, GPR162, PARP4, SLC6A8, RPL27, CREB3, SPRYD4, NAV3, NUCKS1, PTDSS2, BRWD3, RAB7A, SOCS1, ZSCAN16, ZBTB43, ZNF484, DNA2, TRUB1, SUN2, QRSL1, ZC3H7B, CDAN1, ATP1B3, CPT1A, C10orf88, LRFN4, MRPS5, C5AR2, CITED4, DGKQ, NUP210, KPNA1, PRDX4, AURKAIP1, KLHL11, IBTK, QNG1, CENPV, BRI3, PIM2, DPEP3, RASSF7, MFHAS1, GYPC, TMEM163, GBP4, EXOC4, ZFAND2A, GGA2, JUNB, NPHP4, RCSD1, AKR1B1, SLK, DOHH, CD180, AFG3L2, E2F1, NAA35, CD101, TIMM13, TTC21A, TLE5, COA1, ZBTB2, GZMA, SPHK1, TRAPPC14, CAMLG, RPUSD2, PTGS1, TSPAN33, WSB1, PTCH2, HTRA4, PI4K2A, GPC2, CTBS, TASOR, ATXN7L2, TMEM222, LRRC56, H2BC11, PAFAH1B1, URB2, MMP14, BRF2, GJC2, ZNF70, PBX2, GPLD1, RET, KCTD6, CDKN1A, CPEB2, IGHMBP2, NPAT, CFL2, UBE2J1, ATF3, MIDN, SPIN1, UBTD2, SYT11, PLA2G6, TBC1D8, FBXW7, NCKAP5L, ATXN7L3, CEBPB, HTATIP2, KDM4B, VBP1, KLHL17, ADAM10, H1-3, ATXN7L3B, DNAJC8, SERPINB9, DCAF16, SLC66A2, TNK2, PLD2, CHUK, CZIB, ZNF787, HIP1, DPM2, CHST11, PIK3R2, FBRS, CTU2, LLPH, RPN1, BCORL1, ZNF385A, STX6, MTURN, SPPL2B, TRMT2B, ARHGAP35, ZNF671, ZBED4, TSPO, ASB1, SWAP70, LENG9, WAC, EFCAB14, MICAL3, ZBTB25, DGUOK, CXCL8, INPP4A, ATF6B, ANP32B, SLC31A2, RIPK3, TPRA1, EIF3D, TUBB2A, PANX2, OTUD1, WWP2, SOS2, MLLT1, HPS3, TRIM10, ENTPD2, LRRC59, MBD6, CNPY3, HSP90B1, H1-4, MPST, BRWD1, ZBTB45, HCN3, DDX60, PRKAA1, VCL, VDAC1, DAPP1, RBM26, STXBP3, FUT7, G6PD, DUSP2, CTR9, USP7, DDIT4, MRPS18B, GDF11, TMSB4X, TYROBP, SNAI3, YOD1, DBN1, ACAP1, C2orf69, FAM168B, LTB4R2, SLC16A11, MRFAP1L1, TMEM185B, ATP9A, PRKCI, CPTP, TMEM120A, RIMOC1, H2BC14, MMGT1, PAPOLG, DBP, ZMPSTE24, GIMAP7, NOP58, LIMD1, EIF3M, CLEC12A, ZNF738, VPS4B, CUL7, NSUN3, SUCLG1, C8orf76, ICE2, COX8A, IFI35, PAK2, PPP2R2A, SYMPK, SENP2, NLRP6, NOP14, FN3K, LPCAT3, ZBTB22, NDUFA13, USP9X, KLHL25, XPO7, TCTN2, ADH5, CAPN5, CXorf38, VWCE, VPS37C, AP5S1, CHD6, SLC22A5, KLHL6, ST6GALNAC3, SCAI, RAB33B, ADAT3, UBA52, MRPS6, ABCC10, DBT, YRDC, AKAP11, LPCAT1, PPIB, TIMM10B, AP3S1, MICAL2, VCPIP1, LRRC41, NDC1, LRRC45, PSME3IP1, LIN7C, ZNF316, SMCR8, CORO7, XKR7, RYBP, MAFG, SPIDR, RANBP1, FBXL14, SLC30A9, AFG2A, RMI1, EPN1, ZMIZ2, SUCO, IRF1, ABCD1, OAZ1, RANBP10, FAM117A, CDC42BPG, NUDT18, STAT1, SGTB, BTLA, PIM3, POLR2A, AP3D1, IL10RB, QSOX1, MTIF3, OGFOD1, CCDC157, H4C1, EVA1B, IFT70A, GIMAP1, INTS4, KIF18A, STAM2, PHYKPL, RNH1, PARD6B, RAPGEF2, SCAMP2, PDIA3, SIK2, RPL32, EIF4H, CDV3, CD1C, ICE1, FGD2, PPIL4, FAM89B, TFRC, UFC1, ZSWIM3, TMEM258, SLPI, PRPSAP1, PUSL1, RAB8A, ARL4D, SMARCC1, CINP, GYS1, ABHD16B, EMC1, MRTO4, RNF152, BAG6, UBE2K, SPNS2, ZFP41, CD38, TDP2, TMEM147, SELENBP1, LYPD3, ZZEF1, PURB, ANKRD10, SMARCA5, TBX21, ALG5, SZT2, BLOC1S1, PDS5B, SAFB2, RRAGC, PHF20, GADD45GIP1, ZNF17, AP2S1, PDZD2, PRKCH, GPX4, HSPH1, TALDO1, STUB1, TSHZ2, ELK1, SIGMAR1, HCFC1R1, CXCL3, EIF2S2, VMP1, EPS15, CDC37, STT3B, NKAP, PCSK1N, SPG11, GMDS, ZDHHC21, PRPF6, ADSS2, MCOLN1, ABCC4, TRAF7, CLDND2, STK38, CBR3, UXT, SHPK, ZSCAN22, MAP3K11, ZNF354C, ACAD8, G0S2, PRR7, HBQ1, CDK13, WDR77, CHAF1A, PPP2R5A, MXD1, ZNF460, ACTN4, CANT1, SRPRB, OSBPL11, ECH1, IRF4, SF3A3, STAT5A, DENND11, TLN2, MYH3, RPL23A, SSH2, FTH1, ABHD4, C1orf52, TLR7, RNASEL, C15orf62, SLC15A4, MRPL51, ZNF417, TOR1B, SLC33A2, UBTD1, NUP62CL, LITAF, PPP1CA, EXOSC7, CCDC9, FGFBP2, DCHS1, RPS9, CCDC71L, TMEM86B, LAPTM5, TMT1A, WBP1L, RHOG, CD300LB, PSMF1, FBXW9, ALKBH1, TSSC4, RNASE6, CSRNP1, TPGS1, CACUL1, YARS1, ZYX, HDAC5, PFDN1, RAB40C, FCER1G, PDHB, URM1, LOXL1, UQCRQ, PHAX, ZBTB18, ARFGEF1, MDH2, TANC2, CAPZA1, LRP5, UBQLN4, N4BP2, ZNF407, RANGAP1, RASL11A, SH3BGRL, BRD4, SPTBN1, BCDIN3D, YWHAQ, GIMAP6, IRF2BP1, TMEM50B, CARD6, ELAVL1, NCS1, FAM110B, MRPL18, ARIH1, C1orf174, RAP2B, JDP2, PHLDB1, SRSF3, SLC35D1, SMURF1, HBB, CYP2R1, SPACDR, AIF1, MICALL2, E2F2, RASA3, RIGI, GPATCH1, COXFA4, ALG8, TIMP1, SF3B6, RILPL2, ABTB2, PLXNA3, ZNF22, MED13, ACSS1, BCL2L1, NTPCR, NFKBIZ, MAFK, COPA, TRUB2, PYGL, STRIP1, RHOQ, USP31, SLC25A42, KMT2B, MYL5, COG5, YTHDF2, CBX4, FASN, HAX1, GPR55, THRAP3, ZNHIT2, FCHSD1, ATP10D, AMPD3, CHD2, ZFR, ROPN1L, HSP90AB1, KCTD3, UNC119B, ZNF518A, SAMD9, PEA15, MSANTD1, UBE2Q1, SEL1L, FKBP1B, RPS8, HM13, DIMT1, FZD1, BLTP3A, ISCU, NECAB3, ANKRD11, RPS4X, TLR8, REXO1, JUN, PSMD8, ZNF687, LRP6, ZNF771, FNIP1, CAMP, HCFC2, H4C5, CD52, UBE4A, GP5, PLEC, NUP88, ZNF765, NCKAP1, NAA25, SLC31A1, RAB21, IGFLR1, GALNT7, MOB3C, TUBG2, POLRMT, RNF113A, P4HTM, PRMT6, SERPINA1, JARID2, SERPINE1, ATP10A, CD74, NICN1, LMBRD2, ZBTB47, FMO4, CCDC137, POU5F2, ZNF688, MCMBP, ZNF512B, ARF6, MMP9, PHOSPHO1, RNF166, YKT6, ZNF592, HLA-DMB, YIPF2, RHPN1, FGR, RNF208, UBE4B, SOAT1, ABTB1, E2F3, GBF1, ZNF804A, TMEM259, STK16, BANF1, DNM2, NIBAN2, ZNHIT1, CASD1, GLO1, TMC6, SPG21, RAC1, SLC22A13, GIMAP4, DNAJA1, DUSP1, MBNL3, TMA7, HACL2, RPL35, RNF181, MTCH1, SLC6A19, LRFN1, HNRNPUL2, UROD, SLC30A1, TLK1, TMEM201, SLC22A15, IDH3A, ARPC1A, PLXNB2, NPRL3, NOC3L, DNAJB2, TRAM2, POLD3, GADD45B, TGM2, SLC38A10, MSRB2, SLC35A4, NUDT19, CTSA, SMC5, LYN, GSN, RIOK1, SRSF4, BTBD6, SLC10A3, RAB8B, ZNF783, B3GALT6, NDUFA1, ST8SIA4, TOPORS, CCDC142, ATP11C, ING5, PRPF39, RPL36AL, VAPA, GLRX5, PRR14L, VMA22, GIMAP8, DBR1, PPIF, ABCB10, KDM6B, LONRF1, CCDC6, ADK, EHD3, H3C2, MIF, RNF125, FCN1, TSC22D4, PNP, APAF1, NAMPT, NFKBID, TES, CCS, ANXA11, IRS2, ADM, CCT2, CRIP1, TESC, NUP188, KRTCAP2, PURA, KLRB1, NFKB2, FARSB, SLC7A1, RGS18, COMMD7, ADAMTS17, TARS3, LIN7A, TRIAP1, LMTK1, MAZ, KLHDC2, SEC63, FHIP2B, TYSND1, PTGS2, ASPHD2, PDE12, CD247, CEP70, DCLRE1C, CHPF, TRIM62, IQGAP1, PTAR1, H3C1, EPOR, MBOAT2, HEATR3, PRR22, RECK, TGFB1, ACO2, YBX3, KHDRBS1, HNRNPK, DNLZ, DYNLT1, CASP1, UGGT1, KCMF1, DEAF1, OCRL, SFN, SFPQ, MGAT2, PLCB3, TMED5, BEX4, ISCA1, PEX26, PICK1, H2AC16, P2RY13, STK39, IER5L, IGFBP2, ZNF613, ELOVL5, EMG1, ZFP3, EPHA2, POLM, C3orf38, REV1, ANKRD12, SIRT2, CPEB4, NDUFB1, H2AX, KCNK5, NHLRC2, OPA3, COMMD8, PLD6, UTP3, PNPT1, FBXW2, TOR2A, LINGO3, SIRAL1, RC3H2, ATOSA, PITPNM3, B3GALT4, TRAFD1, LY96, RUFY3, ATAD3B, FCAR, ALPK3, SYK, RGS16, PFDN5, EGR1, SANBR, FAM117B, ABHD2, TNF, PGP, ABCA7, SRSF5, JAK1, IFRD2, CDYL2, HCAR3, TAF5L, MAP1LC3A, USP37, TMEM158, SCAND1, HS2ST1, LSM2, RPS18, SCD, TSSK6, PET100, CCNC, YEATS2, MADCAM1, BIN3, XYLT1, LRRC4, DOCK10, GDI2, NSF, NAPRT, BCL2L13, TMX1, C1orf74, THRA, OTX1, NUDT22, HDAC4, TPCN1, LTC4S, MECP2, RUFY2, MRPL43, TPPP, ACTL10, RASA2, DENND5B, PRKAG2, ADD3, MTCH2, IRAK3, CSTF2T, CBX3, SLC7A6OS, MZT1, STIP1, PSMA2, SF3B5, WDR82, SLC11A1, GPX3, GLE1, HDAC1, AGO2, MRPS11, SYDE2, PDK4, GALK1, NECAP2, DHX15, TTLL1, LCP1, EXOG, TLR9, TUBB2B, SOX13, OSTF1, ACADS, YWHAB, MIDEAS, PRELID2, TMSB10, CRY2, PPA1, SLC38A1, ANKRD13D, PSMD3, AKT1, LSM11, CDC42, UBALD1, ICMT, B3GNT8, VPS25, SMYD5, PPP1R3E, HLA-E, SND1, RASGEF1B, YPEL5, TUSC2, EIF2S3, PAFAH1B2, OSBP, LSM3, LAPTM4A, LAGE3, DHX9, SMU1, KIAA0825, RPS25, STARD7, LETM1, DQX1, SH3TC1, NRAS, PDGFA, ACLY, DNAH1, EIF3H, OXER1, CCND2, TMEM102, SLA2, DEK, CLPTM1L, EIF3A, FBXO31, POLR1H, TEC, CEP43, PIK3CG, ERH, ENTPD4, CDH1, PIN1, NHP2, ARAF, ST14, MZB1, SLC6A6, IWS1, SLC37A1, SUCLG2, CDHR2, WIPF1, GPR157, PLOD1, CTSH, STX12, CSTF3, SKAP2, PDE7A, NDUFB4, MTMR10, CORO1A, KLHL9, TIPRL, GAN, ASNSD1, ARHGEF12, ZNF319, FANCF, TEX10, CXCL1, ADRA2A, CDK2AP2, TMEM170A, ITGA1, PDE5A, CR1L, GYG1, DENND10, BTG1, ATPSCKMT, C9orf40, TIGD3, APOL6, AATF, CNTLN, WDR70, PLEK, HPCAL1, ATR, PRKCSH, UBR2, LILRB3, MRPS14, SMARCD2, THEMIS2, SNRPB, TPGS2, MRPS10, LSM10, SIN3A, UBIAD1, MICOS10, GZMH, DCAF7, STAU1, C1orf216, LSS, RBMS1, CWC27, RTP4, TM9SF4, H2AZ1, ZNF646, FAM32A, SH2D1B, NOP10, TOX, GNAZ, TCERG1, WDR19, COL24A1, SRSF6, RGS2, ARL4A, PGAM2, PPP4C, BAZ2A, PTRHD1, IRS1, TMEM167B, NPC1, ERP29, H3C6, LRRFIP1, PHF14, TTL, PSMA3, MXI1, TBC1D10C, BUB3, VAV1, ARRDC1, NDUFA7, PSMD12, SREK1IP1, ZNF518B, QTGAL, AQR, CTBP2, REM2, CDC26, PLEKHG5, ABCD3, WDR89, HROB, TBC1D22B, TTC22, PREP, ATP6V1E1, GFOD1, MTF1, LRCH3, ESD, PSMB8, CARD8, IL27, ECHS1, PRRC2B, PXMP4, ECE1, ENTPD7, PARD6G
Column: mmc1.xlsx-DEmRNA-Gene

Paper: PMC11402246
